Paper: PMC8224893
Gene lists read by software from the paper's tables and supplementary files (Rummagene). Names were converted to human gene symbols, whatever the organism studied; row order is not kept.

Column: pcbi.1009069.s003.xlsx-S3_Table-MAPK_signaling_pathway
Caption: Summary of the predictions for the MAPK and NF-κB signaling pathways.Here, we report the most important predictions made by PHENSIM for the MAPK and NF-κB signaling pathways. We report a set of relevant nodes for each pathway together with their perturbation, activity score, and p-value.(XLSX)  Click here for additional data file
Genes (10): CDC42, HRAS, KRAS, MRAS, NFKBIA, NRAS, RAC1, RASA1, RRAS, RRAS2

Column: pcbi.1009069.s002.xlsx-S2_Table-Altered_Gene
Caption: we obtained a total of 50 case/control sample sets. Their details are shown in **S2 Table**  List of sample sets used for the benchmark.Here we report a list of all sample sets used to evaluate performances of both PHENSIM and BioNSi. For each sample set, we report the GEO series from which the samples were taken together with the title and the technology used to assess expression. Furthermore, we report the altered gene, its type of alteration (Overexpression or Underexpression), and the GEO sample identifiers for both cases and controls. We also report if the gene was present and not isolated in the KEGG meta-pathway.(XLSX)  Click here for additional data file
Genes (40): BCL10, COP1, DDX5, E2F1, EGFR, ESPL1, ESRP1, FOXO1, FOXP2, FTSJ1, GALNT1, GALNT2, GALNT3, GAP43, GNL3, GPD1, GSK3A, GSK3B, IGF2R, ITGB4, LEPR, MTOR, PARP1, PIK3C3, POLR1D, PRKAA1, PRKAB1, RAF1, RPS6KA1, RPS6KA3, RPS6KB1, SRC, STK11, STK32B, TRUB2, TSC1, TSC2, TTF1, UGT2B17, WDR3
